Gene lists read by software from the paper's tables and supplementary files (Rummagene). Names were converted to human gene symbols, whatever the organism studied; row order is not kept.

Genes (62): ASXL1, ATM, BCOR, BCORL1, BRAF, CALR, CARD11, CBL, CD28, CEBPA, CSF3R, CUX1, DDX41, DNMT3A, EPOR, ETNK1, ETV6, EZH2, FLT3, GATA1, GATA2, GNAS, GNB1, HRAS, IDH1, IDH2, JAK2, JAK3, KDM6A, KIT, KMT2A, KRAS, MPL, MYD88, NF1, NFE2, NPM1, NRAS, PHF6, PLCG1, PPM1D, PRPF8, PTPN11, RAD21, RHOA, RUNX1, SETBP1, SF3B1, SH2B3, SMC1A, SRSF2, STAG1, STAG2, STAT3, TET2, THPO, TP53, U2AF1, U2AF2, UBA1, WT1, ZRSR2
Column: hs9-7-e868-s001.docx-0-Gene_name

Paper: PMC10043588
